Paper: PMC9690139
Source: Rummagene, which extracts columns of genes from supplementary tables. Genes are given as human symbols even where the study used another organism, and not in the table's order.

Column: genes-13-02141.nxml--Gene_Name
Caption: The top ten upregulated genes and the top five downregulated genes are shown in **Table 3**  Top ten upregulated and top five downregulated in the IUGR group relative to the NBW groupATP2A1TFAP2BTFAP2AUCP2CLEC11AGPR26ITGA1COL8A1PAPPAMYPNFMO1SHISAL2BFOSBOSCAREPSTI1
Genes (15): ATP2A1, CLEC11A, COL8A1, EPSTI1, FMO1, FOSB, GPR26, ITGA1, MYPN, OSCAR, PAPPA, SHISAL2B, TFAP2A, TFAP2B, UCP2
